Paper: PMC6757124
Source: Rummagene, which extracts columns of genes from supplementary tables. Genes are given as human symbols even where the study used another organism, and not in the table's order.

Column: JCLA-33-e22952.nxml--Gene_symbol
Caption: After using EBSeq algorithm, a total of 4735 circRNAs were filtered (GSE**1**)  The top 10 upregulated and downregulated circRNAs in CRC tissuesIGHV3‐30MAP3K4PVT1SMARCC1LRBARNF13PHIPAATFKLHDC4MGAT5MED13GPATCH1LPHN3VPS13BSTAG1PHACTR4PREX2PTPN9IGHV3‐32IGHV3‐20
Genes (16): PREX2, MAP3K4, GPATCH1, PHIP, ADGRL3, RNF13, MED13, SMARCC1, VPS13B, KLHDC4, AATF, PHACTR4, LRBA, STAG1, PTPN9, MGAT5
